Paper: PMC9618568 (part 40 of 47)
Source: Rummagene, which extracts columns of genes from supplementary tables. Genes are given as human symbols even where the study used another organism, and not in the table's order.

Column: 41467_2022_34255_MOESM4_ESM.xlsx-PODO-Unnamed_0
Caption: datasets were integrated in Seurat, and batch correction was performed with the R package Harmony**1**  Supplementary Data 1
Genes (2191): MBP, WDSUB1, TMEM14B, RIPOR2, TMPRSS2, ALDH6A1, DDX24, FCHSD2, SLC60A2, TSGA10, IGF2R, SUPT3H, RIPOR1, MUC1, STXBP3, FAM13A, PKP4, RAB40C, PCDH15, CCDC178, PTPN13, PDE10A, DAAM2, CHIC2, CRYBG1, ACSS1, GPATCH2L, TTC38, CYFIP2, PTPRQ, DNAH14, CDK10, ZER1, GLYR1, PRPSAP2, ID2, MAPK4, GALM, SLF2, SLC13A3, BTC, ZNRF3, BTBD8, PEAK1, SPEN, DICER1, BOD1L1, GOLIM4, REPS1, TMEM65, CHCHD3, OGDH, RAP1A, ERC1, SPTBN1, DMXL1, CCDC12, ZNF544, DNAJC1, ARL3, ATP8B1, MYO1E, ITPKB, MID1, PDE3B, PPA1, KANSL3, FMO4, MMP16, PSMD1, MED27, APPBP2, ANXA4, HNF4A, PCGF5, ITPR1, ACSL1, MTCH1, RBFOX1, SPATS2, AAK1, USP36, SUFU, GBE1, ARGLU1, FBXL7, TNPO3, KCNJ3, AFF1, PDE8A, ADD1, PACRG, PPFIBP1, GPR137B, SUGCT, RNF115, PRR14L, CA10, SYNJ2, PACS1, TTC7A, SLC44A3, ZDHHC14, NTN4, CEP83, PDE4DIP, ADGRL2, ZSCAN5A, FCHO2, SACK1B, ARID1A, FBXL4, DISP1, TAF1D, TMEM117, KTN1, RERE, TNS3, KATNAL2, MAP3K2, DOT1L, XYLT1, FARP1, MAP3K20, SBSPON, ANXA2, NXN, PRUNE2, ABL1, ROCK1, AMOTL2, CPT1A, CENPP, MAL2, SRGAP2, AGL, PLEKHA6, SAFB2, SGPP2, CLCN5, TSEN15, PFKL, ITIH5, RIN2, JAKMIP2, AMFR, ADAMTS16, SSB, GSTCD, PTGER3, ARNT2, GNG12, SLC2A11, VWA8, GLCCI1, VOPP1, LRRK2, HMCN1, TARS3, IGF2BP2, RBMS2, PDE7B, SLIT2, IL1RAP, ACSM2B, MACF1, ARHGAP6, IP6K2, SEM1, GALNT2, COL4A2, LBR, PRKG1, ZNF462, PRELID2, NUDT4, KIAA1549, TSC22D2, SPPL2A, IL17RD, SLC4A7, TM7SF3, ARAP2, PHF8, SLC6A13, PPP2CB, KCNMB2, DHTKD1, TMEM266, PAK4, KCNIP4, FAT1, NDUFAF5, PTBP3, ALDH3A2, UBN1, ADGRG1, CRADD, PELI2, OCLN, QTMAN, ERBB2, AFM, ZNF277, CEP85L, LLGL2, USP2, THRB, TPST1, LRP2BP, NRIP1, GCC2, LRRC28, FGF9, GTF2I, TPT1, SCIN, AFDN, MECOM, PPIL2, FMNL2, COBLL1, KLHL42, PLA2R1, NDRG2, EEF1A1, AGPAT3, CAST, FRMD1, ATP8B4, ATXN7L1, ARHGAP29, TMTC2, FPGT, CDR2, SLC45A4, STAT1, SMG6, DHRS3, HIPK3, ARHGEF28, PCLO, PRPF38B, MYO15B, BACE2, TUBGCP3, PLD1, DZIP1, HTRA1, GLRX, DAPK1, CERS6, CDKL1, ACAD11, ARRB1, SRPK1, RRBP1, NT5DC1, NEDD9, TMEM120B, PXN, TEAD1, BMPR1B, LRRC8D, ACSS3, ZNF98, CCDC91, FOXK1, UACA, PLEKHH2, PIP5K1B, ZNF385B, OSBPL10, TMEM232, LARGE1, ASAP2, LINC02798, PLEKHA2, TTC3, TRPS1, RNF213, TMEM52B, SGMS2, ABCA10, UGT2B7, NCEH1, IFT172, SMAD1, KCNK5, SF1, GRAMD1B, SLC25A29, SMARCA4, RNF145, HIBCH, LIMCH1, EPS8, KDM7A, EIF3M, SLC5A12, VDAC1, ESRRA, SDC4, ITFG1, NUP214, CUBN, GGNBP2, CCDC198, HSPA9, SNX24, EVA1A, WWP2, GAS7, TRHDE, INF2, TULP3, VPS53, MYH10, SLC25A48, HDLBP, RALGAPA2, TSC22D1, TTC39B, LNX2, ARRDC4, ENTPD5, CRACD, COL4A4, CTDSPL, KIF13A, FREM1, PDE3A, NELL1, NFIA, LMX1B, LAMA1, FAM89A, CRYZ, COL18A1, CACNA2D3, GSAP, RAB18, FGFR2, PHC2, ARHGEF11, FBXW11, SLC7A8, B4GALT5, TSLIG3A, MYO10, TERF2IP, EMX2, MAPK14, GPX3, TSPAN14, SLC8A1, AHNAK, PGK1, NOS1, SAMD5, AASS, ZNF385D, SSH1, ABHD3, SLC12A1, ALDH1L1, ANKHD1, HSD11B2, SORT1, ACSF2, ARHGEF37, RNF130, HLA-A, NAALADL2, EBNA1BP2, AKAP6, SLC1A1, EPN2, ITGB8, KATNAL1, PPM1K, SMAD5, PKHD1, VEGFA, PRODH2, RHOBTB3, TMEM178A, WASHC1, SERPINI2, SH3PXD2A, SUMF1, KAZN, MCM6, ARID5B, XKR4, GSTO2, GSN, RHOT2, MTX2, AFG1L, RNF24, DENND4A, RCL1, TPM2, EPM2A, PMEPA1, BAZ1B, ZC2HC1A, CYS1, CRY1, FGF1, MEIS1, RPS24, ARHGAP12, ATG4B, SNX30, ALDH7A1, BLNK, OSTF1, ARHGAP19, RNPC3, GOLGA4, CPNE8, ZNF804B, ACOX1, EDA, JAK2, BRD4, INPP5B, URGCP, PATJ, MET, RNF169, PDGFRB, CYSTM1, ADCY9, SLC6A6, INTS6, SDC2, SPSB1, GAB1, S100A6, CCNL1, SLC3A1, CCDC85C, PCMTD2, DTNB, KCND3, NFIB, CASR, ARL13B, TFAP2B, AK2, ZFAT, BRD9, SEPTIN11, LAMB1, WBP1L, DPH6, TNNI3K, NDUFA10, ITGA1, FAM110B, RBM47, HOXD3, ASXL1, CELSR1, FNIP2, RASSF4, UQCRH, RHOBTB1, DDX60, ITPRID2, APLP2, USO1, CAAP1, PALLD, FAAH2, PTGER4, ATP9B, DPYD, CDKN1C, B9D1, L3MBTL4, SLC36A2, PGCKA1, SVIL, ANKRD36B, HNRNPLL, ACOT11, PPARG, ZNF780B, FLRT2, MBNL1, BICD1, KCNT2, SLC35D4, SHLD2, FYN, LMF1, TXNDC11, MCC, HYCC1, EZH1, BCL7A, HOMER1, LPIN1, KANK1, SFXN5, PHACTR3, ENY2, RAD9A, ITGA6, APP, ELOVL5, TMEM213, AKAP7, TENM2, HDAC4, GNAI1, PPARGC1A, PDLIM5, PTAR1, INPP4B, HOOK2, PTPRJ, LMTK2, CLCNKA, ADGRV1, SH3GL2, F11, MGME1, HFM1, MAML2, IFRD1, CBLB, MBD2, UBE2W, SLC48A1, SRSF5, HIPK2, PLCB4, SYT9, RABGEF1, MDN1, ITGAV, CDC42EP3, AK3, EPB41L4A, KLHL13, PODXL, TAOK3, TENM4, TENM1, RANBP10, TET3, DACH2, SERINC1, ZXDC, CASZ1, SH3RF1, RPL21, LIMK2, DOCK8, GMDS, BCKDHB, RYR2, CRTC1, TJP1, PDGFC, FTL, SMG7, DUSP16, CLIC5, BMPR2, WDR70, CD24, DCDC2, NMD3, GALNT11, ANO10, SIK2, SNRNP70, EXT1, SUPT5H, ITGA3, PPHLN1, CCDC30, SORL1, NCOR1, GRIP1, SLC12A2, ADAM28, ANKS1B, NRG3, FMN2, KCTD1, TIMP2, SUSD4, STRBP, PAX8, PRKN, ENPEP, ZNF608, TRAPPC9, ARHGEF10, ADNP2, ESRRG, CS, IQCJ-SCHIP1, MDFIC, SREBF2, DIXDC1, GRHL2, KCTD8, TMC1, EGF, NTNG1, ANPEP, GLDC, CPPED1, NECAB1, SUCO, POLK, KCNQ1, DACH1, TRPV4, ACO1, SRRM2, CFLAR, ARSB, DYNC1I1, SCN7A, MTOR, WIPF2, LCOR, ZNF521, SAT1, OSBP2, SNRK, GIGYF2, ACVR1B, CTNNBIP1, SMAD6, CEMIP2, HADHB, FNBP1, ARHGAP23, PBX1, TSC22D3, PRKCQ, SULT1C2, ZBTB1, NLGN4Y, PRDM5, DENND2A, APBB2, MGLL, TTC14, MAMLD1, RANBP3L, IPCEF1, ELF1, OSBPL8, SDHB, AFG3L2, LRCH3, ARSJ, COL4A1, FAM81A, RBM6, CCBE1, TOX, RAB11FIP3, SUCLG2, CLUH, DTNA, LRP2, PPP1R21, TRIM66, SNX25, TTC28, FNDC3A, CNTNAP3B, BLTP1, GNGT1, ACMSD, TSC1, ST3GAL6, NPAS3, PEBP1, PLCG2, CCDC6, ABCA5, DAP, SPPL2B, ELL, PHTF1, MXRA8, MCF2L, ITPK1, DPYSL3, MROH7, HIBADH, PHIP, BHMT2, OBSCN, FAM20B, ZNF609, KITLG, SLC60A1, NLGN1, CCDC66, L2HGDH, UBR4, TOP6BL, FLRT3, NES, ALDH1A2, SHISA6, XKR6, TRPC1, MIPEP, ANO6, NHSL1, MTA3, BDP1, PIAS2, PAX2, PTGDS, NDUFS1, ZEB1, TLN2, FOXN3, ITGA9, TMEM116, ACBD6, OXCT1, SETD2, SYTL2, ALDH1A1, SULF1, CCNY, KDM4B, ANKRD44, CHD7, MCPH1, SETD3, ATP1B1, FRMD4A, AGO4, SCML1, TCF7L1, KAT2B, FRY, ATP10A, ABAT, TRMT9B, CGNL1, MOB3B, CCND3, LRMDA, SENP5, TTC7B, MGST3, SNX5, BACH1, GRK3, ZNF124, ANKRD17, MYO1B, SLC25A13, SLC44A1, MACC1, HSP90AA1, TCERG1, LPP, STOX2, LMO7, TGFBR3, HOOK1, RNF152, HIVEP2, ARHGEF3, ZBTB44, APBA1, TOM1L2, ERBB4, PACSIN2, PUM3, RAB10, HOXB3, MAP4K3, SPART, MAP7, RFX3, PARD6B, ARFGEF2, ZNF804A, FMR1, AP2A2, CCDC122, RNF43, PAPLN, MSRA, SLC20A1, MOB1B, DNMT3A, FOXO1, CARNMT1, ACP3, BKGD, CAT, SASH1, CCAR1, MYO6, THEM4, ROBO2, RNASEH2B, STX18, PKD2, LRP6, KLHL24, BICDL1, CALD1, ERBIN, TNPO1, TXNRD1, DCBLD2, FGGY, TCF20, KIF16B, CNKSR3, EPHX2, GULP1, TSPAN9, PTPN21, ZNF69, PARP8, CEP95, PPP2R1B, RBM5, CDK8, TMEM63A, CMC1, ARHGEF10L, DIP2C, AKAP13, ANKAR, PAN3, PPFIA4, RDX, DNAH7, SGSM1, DEPTOR, MAP3K5, AKAP1, ZNF496, OXR1, PRRG1, TNRC6B, FHIP1A, SH3BP5, C2CD5, EEF1D, ZNF618, NHS, MRTFB, ATP10D, PCBP2, WWC3, DLG2, GALNT14, ST3GAL1, PON2, TRIM2, COL4A5, SNTB1, KIRREL1, MPP7, TAF15, FN3K, WRN, NAP1L4, CPEB3, MYL3, CBFA2T2, DENND1A, NRP1, ACACB, EPS8L2, USP53, DAB2, SESN1, IKZF2, IGFBP2, CLMN, SLK, SLC4A4, MAL, PLPPR1, SYNE2, SECISBP2L, BCL2L1, ANXA11, PAPSS1, TRIO, EPB41L1, ANKRD33B, SPTAN1, RBBP8, GNA13, SAMD12, CISD1, UBE2H, GET1, ZBTB46, MAPK8, TUBGCP2, STXBP4, MYSM1, CPNE4, KAT7, SCP2, CLASP1, HECTD1, TBC1D2B, SLC25A16, PLCE1, TRPC6, HNMT, ME1, DNAJC11, CRYBG3, PILRB, PCDH9, MAPK10, AFTPH, ULK4, SLC22A23, KLHL5, MYO3B, ST6GALNAC3, TMCO4, ZBTB7C, PLXNB1, SLTM, HERC3, HPCAL1, CDK17, CHRM3, PTPN4, SLC38A1, TANC1, SFMBT1, FRK, PTGR1, LRRC2, WNK4, ARHGAP21, UBE3D, SPEF2, RGL3, RNF212B, FGF14, PTER, ZDHHC6, MED4, TNS1, NAA50, MAN2A1, TINAG, RORA, SETBP1, UGT8, B3GLCT, HERC2, RNMT, KLF13, RBPMS, CPM, MTMR12, ICA1, PIEZO1, CUEDC1, PISD, THSD7A, ZNF33A, TANC2, GCNT2, MLLT3, ZDHHC2, CTNNAL1, AHCYL1, TFRC, LIMA1, ZNF611, PDE1A, MAP3K13, ARHGAP8, TMOD3, KANTR, MBNL3, SLC25A12, ILRUN, PLG, EPB41L5, AP3D1, SH3YL1, EIPR1, NR6A1, GPRIN3, BCAM, ELOVL7, NDNF, TXNIP, ABCD3, SENP7, KIAA1217, SGIP1, SECISBP2, RYR3, ZNF708, MYO9A, NDUFV1, ASH1L, CLINT1, ITSN1, SPG7, WNK1, TTLL7, FNDC3B, ATP6V0E1, SLC13A1, NPHS1, GPAT3, COL27A1, TRPM3, HEXA, CDC14A, XPR1, FHIT, TMEM150C, PCMTD1, RNF19A, LARP4, ZFPM2, INTS12, DIP2B, SPTB, FGFR1, CTTNBP2, HADHA, ZNF655, SLC7A7, SEPTIN6, NEMF, ANK2, HMG20A, ATP5F1C, KIAA0232, NAV2, PRKX, LIPA, LNPEP, ENO1, FAM184A, GPR173, EYA4, DDX46, EHHADH, VPS37B, PTPN14, POR, FAM227B, OPHN1, SPAG16, GTF2IRD1, MRPL1, EFHC1, TBC1D19, TUSC3, UNC13B, TBC1D8, SRGAP1, TBC1D9, ZFAND5, MCU, ABCC2, MEGF9, MAML3, AGBL4, MFHAS1, UGGT2, VTI1A, NFASC, NFATC3, LRCH1, STXBP5, SLC16A10, UGCG, KCNJ15, IGF1R, HIF1A, CTIF, CADPS2, NUP58, MAGI3, ESRRB, TSPAN2, PAH, RABGAP1, SESTD1, FXYD2, SLC16A12, RNF217, PLOD2, PIAS1, ALDH2, RAB3IP, NPR3, PRKCZ, DNMBP, PRKAG2, SLC25A42, SLC44A2, NNT, KIDINS220, STK3, SLC17A5, MAVS, TTC33, FHOD3, OSBPL3, ANKIB1, TNRC6A, GLIS3, IDS, IMMP2L, SPIRE1, AK4, HGD, GLG1, CCDC171, PPP2R2D, CARMIL1, OFD1, METTL25, PAWR, FANCL, SIRPA, ACTR3, NEK1, SLC25A37, FERMT2, RAP1GAP2, SMYD3, FSD1L, SLC25A36, EPHA7, RBMS3, TBK1, FAM114A1, MTG1, GLYAT, EEA1, MROH1, CMTM4, COX10, ZNF280D, NRG1, CMSS1, DNASE1, MTCH2, SRPK2, NECTIN2, HS3ST3A1, ANKRD13A, LIMS1, AOPEP, LGALS8, MCCC1, GPSM1, TRIB2, SFMBT2, MYLIP, PCBD2, DCN, GON4L, PWWP3A, FGD4, RHOQ, SEPTIN7, CD47, TRAM2, MSRB3, DPY19L3, CTNNA1, ZNF292, RFFL, PDE9A, SPOCK1, MRPS5, CDC27, PHLDB2, WDR49, GATAD2A, SEMA3C, MAGED1, NLRP1, TNFRSF21, ASXL3, YJU2B, FAM13B, FAM107B, SLC12A6, TBPL1, EIF3K, FAF1, TOX3, CALCR, CTNND1, CHN1, PRICKLE2, GALNT7, MRPS25, ZNF33B, RARB, NPAS2, PDE7A, AKAP9, PDK4, ABLIM1, CDK14, AFAP1L2, UPP2, MAEA, JUP, BHMT, LPCAT2, ALS2CL, CCDC148, TSTD3P, HERC1, CMC2, EYA3, DLC1, GPI, CSPP1, ZNF83, SPAG9, DDAH1, CD81, CAMSAP2, MGAT4A, PPP1CB, SORBS1, PTPRG, LRP1B, PITPNM2, CHL1, LUC7L3, PDXK, ACTN4, MTUS1, MALT1, ADAMTS9, FOXO3, NPC1, TMEM72, NR1H4, HAGH, DDI2, EGLN1, RANBP2, MPPED2, COMMD10, PIGC, ALDOB, COBL, PCED1B, SMAP1, DENND5A, GSE1, MTMR2, HMGN3, DNAH9, SYNPO, PCNX4, RCAN2, ELP4, DPEP1, ANKRD26, NEDD4L, CIT, RPTOR, MTSS1, STN1, PTPN3, ERRFI1, CRIM1, WDR6, MALRD1, NDUFS4, ATP6V0A4, PBLD, SLC16A7, NAPEPLD, SPATA13, ADK, IVNS1ABP, TPM4, CHD2, RPL13, CASK, RBM25, SUSD6, UBAC2, DENND1B, HELZ, ENOSF1, MLH3, WWOX, SHMT1, SMAD3, P4HA1, CNOT6L, WDR72, ENTREP2, CPEB2, MACROD1, MYL9, NSMCE2, TBC1D4, RASSF8, CTNNA3, SHB, CCDC93, AGPAT5, CCDC146, LENG8, ACO2, MKLN1, NDUFAF2, CAB39, PHACTR1, GAK, DGLUCY, PCK1, HIP1, GIPC2, AKT3, USP25, NOD1, GXYLT1, SLC19A2, JAZF1, EVL, NPLOC4, PHF21B, UPF2, DECR1, ABTB2, SLX4IP, TEX2, FMN1, OXNAD1, BNC2, BCAS3, NALCN, EEFSEC, MFSD6, VDR, SPIN1, SCNN1A, CECR2, TACC1, ATL2, RAD23B, LYPLAL1, CALB1, THOC2, MICU1, WT1, IL1RAPL2, TRAF5, PDE8B, CDH16, FRMD4B, CYP4V2, BEND7, TLK1, TRIM26, KLHL20, CEP126, MGMT, CTCF, SPP1, PARVA, TOP1, HNRNPC, IGF1, F5, SPATA18, CNN3, CREBBP, TLE4, SLC25A27, ANKH, AGO2, SCAP, KIFC3, SOD2, PTEN, NOX4, POLR2J3, PARD3, PLEKHA1, MAPK8IP3, CUX1, KIF1B, EXPH5, LRBA, SLC45A1, DIAPH2, SMARCC1, ZBTB20, VEPH1, ADD3, AUH, LIN7A, PHTF2, R3HDM2, SEMA3B, GANC, PAK1, SLC16A9, PAM, ERC2, INTS3, NRK, MCTP2, AP3S1, RTTN, SDK1, ABHD17C, CDH1, WIPF3, GOLGB1, BMP1, PDZD2, JARID2, GLB1, ACTR3C, SH3BGRL2, MTSS2, GHR, SPRED2, SLC38A2, CTSH, CNTN1, KCTD9, FBXO34, MAP3K1, AFAP1, TPST2, ALDH4A1, PHF21A, PKM, GSTA4, DDHD1, ARHGEF7, CFDP1, OTUD7A, ZFAND6, SNX9, RAI14, FAM20C, INSR, EPS15L1, GRIK2, GNG7, LHX1, PTPRK, SMURF2, SEPTIN9, TOM1L1, ACSM2A, SERINC5, DENND2B, ATXN2, DYNC2I1, PARD3B, QKI, MAP2K6, NRCAM, MYO5B, ANTXR2, TENM3, CLCNKB, RBMS1, HSPA12A, ELL2, CD99, PLCL1, RPS6KA6, ITPR2, GGA2, IQSEC1, BCL2, PTPN1, EIF5B, ZNF846, GALNT10, KNG1, EPB41, PALM, SOX5, TRABD2B, CAPN2, XYLB, NPIPB5, PPFIA1, MYO5A, CDH2, WASL, CDKL5, PPP1R16B, PHACTR4, ITGA2, IMPA2, L3MBTL3, GNPTAB, HSPA4L, KSR2, TCF25, TIAL1, FBXO21, MME, SLMAP, ACADVL, RREB1, PTH2R, HERC4, TBC1D14, ROBO1, FER, STARD13, ITFG2, ABI1, MIB1, KIAA0586, UNC5D, RRAGD, YPEL2, PIK3C2G, CLYBL, PPARA, DST, RP1, ZKSCAN1, CCSER1, LRRC1, TCF7L2, FOXC1, WDR26, PPP3CA, ME3, MAFB, GRAMD2B, CACNB4, IDH2, DOCK5, COL28A1, RABGAP1L, CERT1, PIK3R1, PRKCI, KSR1, SLC25A33, GLUD1, PLEKHG1, ICA1L, GPR155, UNC5C, ABTB3, ABCC5, SPATS2L, DPP6, BABAM2, SGK2, SULF2, GPC5, LIN52, GOT1, TMEM164, SLC11A2, KIF13B, STX7, HPGD, BNIP3L, GRB14, SUCLG1, MTARC2, NTRK2, KLKB1, AHCYL2, BRINP3, UXS1, FIGN, ARRDC3, MGAT5, SLC47A1, WWC1, MST1, RAPGEF6, F3, ATP6V1A, ACVR1, MAPKAPK2, BSG, TMEM51, MFF, DPYSL2, DGKD, TPP2, TMEM64, MITF, SKAP1, FNBP1L, MAGI2, FOXP2, AFMID, LHFPL6, ZEB2, FREM2, PEPD, ZSWIM5, LINGO2, PLA2G12A, HS6ST2, HNF1B, STK32B, CD2AP, GP2, PRKCA, ASPA, PARD6G, SYNE1, HPS5, MTMR3, MRPS6, GUCY1A1, KLF6, MERTK, DGKH, ACAT1, TMCC3, RABEP1, STK39, PAQR5, HSPD1, SHANK2, ANKRD11, CSGALNACT1, EDIL3, UMOD, CHKA, IQSEC2, FLNB, XPA, SUGP2, KANK2, CELF1, LIFR, ZHX3, LDLRAD4, CALM1, ARHGEF26, CHD3, UQCRC2, TSHZ1, ATRNL1, ATG7, DPY19L2, MOK, NLK, NPNT, VSIG10, ABLIM2, STX2, SGPP1, VIM, SLC49A4, AP3B1, HOGA1, CFAP221, SP100, VAV3, ITM2B, MIOX, MYH9, ZFHX2, SORCS1, VPS13C, TPCN1, TRAF3, CLEC16A, UBE2Q2, ARHGAP26, TUT4, PTPRM, ZSWIM6, JHY, ARL15, SRGAP2B, TAFA1, TBXAS1, DENND5B, SPARC, SLC9D1, CACNB2, NBEAL1, CMIP, EFHD1, DTWD2, LAMA5, TJP2, CADM1, ATXN3, DHRSX, SELENOO, KAT6B, VGLL4, TRPM6, MICAL3, SOS2, ITGB3, EZR, EFCAB13, KLHL29, SLC22A6, ARHGAP10, CEACAM19, UBE3C, KLHL3, AIG1, ATP1A1, DSP, C1orf21, ADAMTS17, CEP152, IFT25, SBF2, CLDN16, TYRO3, IMMP1L, PNISR, KLF12, GRAMD1C, LUZP1, PCCA, ODF2L, CCDC88A, PLIN5, EFNA5, HDAC7, PDZK1, NFX1, HDAC8, CDC14B, MPHOSPH9, SORBS2, SLC17A1, TGFBR1, TRMT11, SMS, PRKAA2, RGN, RETREG1, ADAM10, SOBP, ZFYVE9, LITAF, CEP70, ADGRA3, EPN1, CCDC144A, ATRN, SIPA1L3, RGS3, NSUN6, SRSF4, CYRIB, USP8, MUC20, CNNM2, WDR91, VPS50, SMIM8, SRGAP2C, MEIS2, PDZRN3, LDHB, AEBP2, CMBL, EVC, SQOR, NQO2, TNIK, IL6R, SLC36A4, SPTLC2, INTS10, SRSF2, UBE2G1, CORO2B, BMP7, PVR, ANKRD36, NAA38, NFYC, LNX1, EPS15, MAF, ASTN2, CNTN4, VCL, RALGPS2, BICC1, USP46, HADH, NPHS2, BCR, SSH2, ARHGAP32, TGFBR2, TAX1BP1, SPOCK2, LMBR1, CLDN10, NFE2L2, ANK3, ARNT, CSRNP3, GRIK1, SIM2, CACHD1, ERICH1, DBT, DPYS, GRK5, SLC12A3, CA12, TFCP2L1, SLC35B4, ASS1, CDS1, PALS1, NCOA2, RPAP2, PPP2R3A, HSD17B4, SH3BP4, RAB28, CDHR3, MIA2, CRYL1, STAT5B, RAD51B, TFDP2, GLIS1, CDK5RAP2, MAPKAP1, PCSK5, PPFIA2, ATP6V0D2, PLS3, POLD3, PANK1, SNX10, PSD3, SEPTIN10, RBKS, SSBP3, GATAD2B, NEBL, ARHGAP42, FAR1, IRAK3, PRSS23, PFKFB2, MAP1B, SCGB2B2, MAP2, WLS, SUPT6H, PTPRO, RUNX1, TPD52L1, MDM4, PLPP1, IQGAP2, NINL, PEBP4, CBFB, CLASP2, AGAP1, PRKAR2B, NLN, MAN1A1, MYRFL, NOVA1, FGF13, SMG1, CLIP4, CRPPA, SLC39A11, UTRN, ENOX1, RCOR1, TMEM178B, IFT88, PRKCE, CSNK2A1, TPR, SLC39A14, DCLK2, DOCK1, FBP1, THSD4, EPCAM, MTR, RCAN1, CFAP70, ARHGEF38, PCOLCE2, MYO19, DIAPH1, KANSL1, PICALM, WDR41, COA1, SLC35D1, GLS, TRPM7, CR1, DSCAML1, SYNJ1, NUP88, SLC2A9, DLG5, DMGDH, GPR39, OGDHL, GPBP1, NUDCD1, METTL24, CXADR, BDH1, PPM1L, PKN2, TRAPPC10, SCN2A, NR3C2, PRDM16, GBA2, ETNK1, FTCD, VPS13D, DAAM1, NOTCH2, GADD45A, CYP3A5, PPP6R2, SEMA4D, ARHGAP35, UST, ARHGAP28, PFKP, TRIP11, THADA, NEK11, FRAS1, CAMKMT, OSBPL1A, MLXIPL, TSPAN5, LEPROT, PTPRD, AMMECR1, FOXP1, GRB10, RALBP1, TET2, IL10RB, TNNT2, MAP3K21, KREMEN1, KIF12, AGXT2, DEFB1, CFI, CCN2, GALNT18, FOXN2, STX3, SLC38A11, HPN, CDH9, ATXN1, NCKAP5, FZD6, RERG, TCEA3, SLC22A5, GPC6, VEZT, RNF10, MAP6, UBAP2, RASGRF2, MYO1C, CABIN1, TSHZ3, HS3ST3B1, NT5C2, CTBP2, RAPGEF3, PTPN9, COL6A1, KCNJ16, ZNF75D, CRB2, SMAD2, ESF1, VPS13A, MICAL2, KCNJ1, LAMA3, MRRF, SEMA5A, ACSS2, BTBD7, CERS4, SNCA, MAGI1, GAB2, CYB5A, ATXN10, DMD, CCSER2, NCK2, SLC28A1, PPP2R2B, LRP11, SAXO6, CACNA1D, ATP8A1, AP2B1, POM121, ARFGAP3, DYNLL1, AKT2, ATP5F1A, ZNF189, SPTLC3, DNM3, MEF2A, AGMO, LEPR, ZNF827, RAP1GAP, ACSL4, RPS4Y1, LYST, WDFY3, ARHGEF12, WASF2, DOCK4, ILDR2, STAT3, CSAD, ANKRD6, NUMB, SHROOM4, EPB41L3, KHDRBS3, SLC5A3, ZHX2, SNX29, MYO1D, KLF7, ZNF10, MPC1, NDUFV3, IWS1, PXK, TNIP1, BRD10, GABARAPL1, FRMD3, DENND6A, PLCB1, PRMT2, CALM2, SLC43A2, LIMS2, ZBTB16, TACR3, HECW1, GDA, MSR1, NKD1, PDE4D, TBL1X, SIM1, BBOX1, COQ4, PXDNL, CMYA5, ADORA1, KIAA1958, WDFY2, COL4A3, PDLIM2, DAB1, KL, EML4, SLC66A2, ARMH4, ADAMTS19, PHYHIP, CHP1, TFEB, PLEKHA7, ATP1B3, CAND1, FAM117B, MINDY2, PPP1R13B, B4GALT1, SLC27A2, PABPN1, STPG2, MTURN, RASGEF1B, STK33, TSHZ2, USP24, TNS2, TCF12, RFC1, ATP6V1H, LARP1, HMGN1, SLC22A15, SRGAP3, GLCE, VMP1, BCAR3, ARHGAP18, CKB, TCF21, RALYL, CEP112, FDX1, PRLR, MTHFS, HPRT1, MEF2C, NCOA7, INPP5A, SSBP2, RALGPS1, SPATA6, HIP1R, ERMP1, CDC42BPA, SEMA6D, RGS6, RPL41, AUTS2, EPC1, AMY2B, PRKAR1B, TMSB4X, WWP1, FAM171A1, DNM2, TMOD1

Column: 41467_2022_34255_MOESM4_ESM.xlsx-ENDO-Unnamed_0
Caption: datasets were integrated in Seurat, and batch correction was performed with the R package Harmony**1**  Supplementary Data 1
Genes (1394): SIL1, MAGED1, GNAQ, IFNGR1, RBMS1, HIP1R, EVC, MAST4, WWOX, ATF7, PTPN12, MLLT3, FOXN3, CACNB2, CDK17, TANC1, PAPPA, GAREM1, DOK6, PHLPP1, USP2, NLRP1, PLCG2, TSC22D1, IMMP2L, SLC30A7, PDE10A, GPR39, RABGEF1, NIN, PFKP, GUCY1A1, CCDC178, ESRRA, RIMKLB, SH3BP5, PARD3B, RAB2A, TBC1D8, BCL2, RPL10, PTPN3, UPP2, ZC3HAV1, SLC16A7, YAF2, KCTD8, LHX1, RNF152, SGIP1, RAP1B, TMOD3, CSNK2A1, SCNN1A, TMEM164, CFLAR, DIP2C, PODXL, CEP170, PALMD, STRBP, LIMCH1, TSPAN14, TANC2, IDH2, RIPOR2, GSN, RPS6, BTBD3, PRKD1, ACTB, PAQR5, WIPF1, TGFBR2, ADCY1, ID1, ITGA3, ADHFE1, ARHGAP10, TIMP3, COL4A4, DYSF, SLC25A37, RBMS2, DPYSL2, SLIT2, JAM3, PDE4D, UBE2E2, TFEB, VGLL4, FGFR1, ATP8A1, CA10, NFIB, SLC12A3, FAR2, ATXN3, ARHGAP17, KIFC3, RPH3AL, NXN, ITPKB, PCBD2, ACO2, ZNF518A, IPCEF1, MPHOSPH9, OXNAD1, CD58, FBXL7, PTH2R, CGNL1, FAM53B, PDE7B, PREX1, ARHGEF7, PTPRG, PRKCA, NDRG1, NEBL, MROH7, ACAP2, SMS, CNNM2, CCDC30, CEP112, PHKB, ADK, HERC1, CLMN, RHOA, NNT, CLK1, PKHD1, ABHD17C, UBR1, PELI2, OGDH, AHNAK, HLA-C, STIM1, TMEM52B, TMCO4, PRKG1, PPM1L, VAV2, UBE2E3, SLC35B4, BAZ1A, SCLT1, CTNNB1, DPY19L2, MECOM, FAM171A1, FBXL17, F8, PKP4, HNF1B, YES1, PHF20, SLC13A3, CDIN1, NOTCH4, LITAF, COP1, HOGA1, GRAMD1C, IGF2R, ARHGAP8, CRPPA, SORBS1, PDE9A, DTWD2, GPI, DNAH14, AGL, TMEM178B, PITPNB, GPATCH2L, ADARB1, DENND4C, SUPT3H, ZNF10, SLCO3A1, MLXIPL, SCN7A, ODF2L, PAX8, CALCRL, AQP1, SMAD9, CMTM4, ABCC1, MGAT5, PLPP1, SLC12A1, ATRN, ADGRA3, KCTD3, QKI, PIEZO1, PDIA5, PATJ, GALNT18, SMC6, TBCD, ADAM17, ADAMTS17, FBN1, CHL1, DAB1, PRRC2C, PITPNM2, CAMK2D, RAB3IP, ZSWIM5, ESRRG, ELMO1, PISD, PDS5B, FAM227B, SAT1, RUNX1, DGKH, CDK14, EBNA1BP2, CLCNKB, SEC14L1, TCF4, PTPN14, JMJD1C, ANKRD36C, UMOD, PLIN5, GLRX, PALM2AKAP2, GRB10, IGF1R, DYNC1H1, WAC, PAK2, FRMD4B, PAK1, AMY2B, SAMD5, ST3GAL6, PPP2R3A, PLPP3, CFAP70, CLOCK, TAFA1, RPS6KA3, KCNJ3, AMOTL1, ETS2, CNN3, EXOC6B, HDAC7, GPC6, SMIM8, SDK1, SHLD2, OSMR, RAPGEF3, JAG1, DHRSX, CRTC1, NUP88, APP, RNF24, ASXL3, RAPH1, SGK1, IL1RAPL2, QTMAN, SKAP2, PLEKHG3, SASH1, MGAT4A, FHIP1A, PARD6B, RALYL, SLC16A12, KCNMB2, AUH, AKAP6, ZNF521, FBXO11, NEDD9, SCD5, KIF16B, NCALD, RNF144A, CD9, DACH1, FREM2, KCNJ1, CD109, PDE3A, ABCA10, UPF3A, TMEM120B, DENND6A, SCML1, ICA1, PACRG, TOX2, UBE2H, PPP2R2B, MOB1B, CAPZA2, PDE8B, LIN7A, UGT8, CCDC198, FZD6, ME3, DCDC2, CEACAM1, CALCOCO2, LRBA, PHF21B, GHR, TRPM3, PTMA, GAK, LONRF1, ZBTB38, ASAP1, ALDH1A2, VOPP1, KIAA1217, EZR, RPGR, SPRED2, OLA1, ARHGAP6, SACK1B, CECR2, FLT1, DCLK2, GAB2, TMBIM4, PRKCQ, PLA2G12A, NKTR, CACNA2D1, HIPK2, SETBP1, DEPTOR, PITPNC1, WWC3, MAN2A1, DIAPH2, CCDC171, ECE1, DMGDH, PHF14, SH3RF1, SKAP1, KNG1, RERG, TMBIM6, SETX, DPH6, TSGA10, FRY, HLA-B, PRODH2, DNAJC11, ADAMTS9, DHRS3, ATP13A3, SP100, PPFIBP1, RNPC3, RANBP3L, ZBTB16, ACTR2, LYST, ITPR1, GPAT3, ZNRF1, EFNA5, STPG2, FGFR2, SAMD12, L3MBTL4, KLC1, MOK, SMCHD1, TBC1D5, NAALADL2, FRMD4A, PPP1R12A, TBC1D4, SENP7, CDC14A, CCSER1, DISC1, ITGA1, PRDM16, ADAM10, LDLRAD4, MSI2, GLCCI1, FAM13A, LIMA1, KLHL5, SPRED1, RAMP3, ATP8B1, ENOX1, RARB, FGF9, SIPA1L3, NTRK2, TMEM213, COBLL1, MYO1E, HSPG2, HOOK1, RAPGEF4, ARHGEF18, COL4A3, ABR, RNF150, SPAG9, NASP, RGS6, ZNF800, GAS6, ATP6V0C, ZMAT1, TPD52, LDB2, RAB12, PTK2, GTF2IRD1, SLX4IP, LGR4, LETMD1, MFHAS1, SNX29, CCNY, CHRM3, FAAH2, BMPR1B, CACNA2D3, SUN1, HOMER1, CHSY1, RBM17, PLPPR1, FYN, ATP1B1, DAB2IP, EPHA4, MTR, KIF21A, PANK1, ATP6V1H, PARVB, PTPN4, MT2A, CRYZ, FER, CRYBG1, FAT1, DNM3, ATP11C, SLC44A3, PXN, HDGFL3, SORL1, ATP6V0D2, HNRNPDL, SLC19A2, MAPK4, GARRE1, RRBP1, EIF4G3, UVRAG, MAGI3, ACVR1B, KL, ERC1, REEP3, CEP70, PPP3CC, KIF26B, CPAMD8, SLC15A2, ATOSA, SLC47A1, APPBP2, S100A6, NR3C1, CACNA1D, ANKRD36, PRKN, RALY, MEIS2, PELI1, CLCNKA, SHROOM3, SH3BP4, SEMA4D, PIK3C2G, SRGAP3, GNGT1, ALDH1L1, MRPS25, DAPK1, BICDL1, CCDC148, HIP1, XAF1, KLF9, TFAP2B, CYTH1, MYO5C, MEGF9, KIF13A, SLC45A4, SPIRE1, RUNX1T1, NRG3, IFNAR2, MYH9, P3H2, PAPSS2, EEPD1, GOLGA8B, ADCY4, PDLIM5, RP1, NSUN7, EBF1, RNF212B, EGF, JAZF1, TSC22D2, TLK1, ALG13, TNS1, STARD13, PLXND1, SFXN1, B2M, AKAP12, CHCHD3, VWA8, SHANK2, LYPLAL1, PDE1A, ERG, EFCAB6, CCDC91, TSPAN7, RIN2, IFI44, PLAT, SLC60A2, CAMKMT, MAP7, DUSP1, SMURF2, CNST, CA12, KANSL1L, SHANK3, ADD1, TJP1, BICD1, SLC25A12, IPO11, DDX3X, ZFHX3, CCM2, NAV2, RMDN1, MORF4L1, COL4A5, PPFIA2, ANO6, SUSD4, TRPM7, GNAI1, ZNF438, GNA14, SHTN1, MAP3K3, ACTG1, ITPR2, KCNMB4, INPP5D, PLXNB1, GNG7, TBL1X, SMAD6, SRRM1, PRKCH, CPPED1, CNOT6L, RAB1A, TBC1D22A, ADGRF5, FKBP5, RAB11FIP3, RASGRF2, FOSL2, BDH1, MAPK10, DLC1, ATXN1, NCOA7, PPP1R13B, CFAP221, HLA-E, SLC4A7, WASF2, PBX1, UST, SEMA6D, NUCB2, ITM2B, EPB41L4A, RPL37A, TPT1, PAX2, PRKX, ELOVL7, NR3C2, CDH16, TLN2, PPP2R5A, ZEB1, ARAP3, WDR72, MEF2C, DENND2A, MUC20, KCTD1, ACACB, ZHX3, PLXNA2, MT-ND5, SCN2A, ARHGEF3, ZSWIM6, CLINT1, DZIP1, NHS, STK32B, OBSCN, WWTR1, KLHL3, SHROOM4, ATP5F1C, IGFBP7, LIPA, FLI1, PDZRN3, CEP350, STAG1, COMMD10, SREBF2, RALGPS2, TAMALIN, DNAJC1, BTNL9, RORA, DPYD, SGK2, CDC27, FGD5, HS6ST2, SH3KBP1, ZNF98, ZBTB46, TNS3, HECW2, ASTN2, CDH13, ANKS1A, ST3GAL1, VPS13C, RPS6KA6, CALD1, CBFA2T2, MPC1, FAT4, HMBOX1, RPL41, FAM184A, MYO3B, SOX6, USP24, AK3, ARHGEF12, TSC22D3, ANKRD33B, ADGRL4, GALNT14, PRICKLE2, RAPGEF5, STX12, CCNL2, ARHGEF10L, PIAS1, GSE1, KIAA1671, MAP4, RTN4, MBP, FUT8, SLC2A3, MAF, AFAP1L1, TFPI, EPB41L1, GLS, NPNT, NCKAP1, GPM6A, IFI16, ANKRD28, PRKAR2A, SGMS2, PPP1R16B, HIPK3, NFYC, RAP1GAP, MYRFL, AHI1, HOXD3, NMD3, ELF2, ASCC1, CLYBL, ARPC2, PAWR, RB1, TFRC, GFOD2, BAZ2B, BMPR2, FHOD3, PCLO, SH3GLB1, PCNX2, KCNIP4, EHD4, PDE7A, PARP4, PGCKA1, HERPUD1, LIMK2, NTN4, PPM1K, KALRN, WASHC4, SH3RF3, CAMSAP2, SLC43A2, TUSC3, TBC1D15, COL18A1, WNK4, SIK3, PTPRB, KATNAL2, ZNF33B, SUSD6, EFHD1, SLC25A48, FMN1, ITPRIP, ETV6, AKAP13, SNED1, DOCK3, PDGFD, ARHGEF28, KCNJ16, TIAM2, TOX, KCNJ15, COL28A1, DDAH1, LINGO2, NCOA3, TDRP, TOP6BL, TBC1D14, ACTR3C, HERC4, AGTPBP1, PLCB1, GRIP1, BACE2, CAAP1, ARL15, NFKB1, STOX2, CAPS2, ARGLU1, SLC22A15, PTPN13, SLC44A2, RBM47, CNTLN, TCEA3, KLHL13, TTC7A, SYNE1, ST6GAL1, CARD8, CBR4, EPHX2, SIM1, ATP1A1, RBFOX2, SETDB2, USP6NL, MTX2, USP53, PHLDB2, ZEB2, PKIG, MSN, CIT, RNF43, ADIPOR2, AEBP2, GSAP, DIP2A, ARNT2, SLCO2A1, RPRD1A, CSTPP1, TMEM116, DENND1A, DENND3, TMEM232, ARHGEF10, INSR, GPHN, EEF1A1, OSBPL3, KLF7, EPS8L2, PCCA, CCDC88A, WNT2B, IVNS1ABP, SLC16A10, PPARG, MAGI1, RNF10, ITSN2, XPR1, TFCP2L1, CYRIB, SH3GL2, PECAM1, EXT1, AFF1, CACNB4, OXR1, ARHGAP31, SPECC1L, COL27A1, FZD4, TNRC6A, RASGRP3, BMPR1A, SLC36A4, PICALM, TPST1, ADAM9, FOXN2, IQGAP1, EYA2, TCF7L1, SPIN1, NEDD4, CD99, ID2, DDX5, AIG1, PIP4K2A, SULF2, LRRC8D, TP53BP1, YAP1, IL6ST, FAM120B, ATP6V0A4, KIAA1958, GSTO2, TACC2, NINL, NRCAM, NOSTRIN, CYTH3, CYSTM1, FRAS1, LMO7, NRG1, HLA-A, KAZN, DENND5A, MPP7, ITGA9, F11, PPM1H, AGO4, CASR, HSPA12A, ANKRD26, MTUS1, RASSF8, CD74, THRB, ABTB2, LIMS1, CPEB3, TTC28, PLCL2, NFIA, HLA-DRB1, MINDY3, ABTB3, RBPMS, CACNA1C, FRYL, DNAH7, SGSM1, HES1, PIP5K1B, DENND1B, ANXA4, ACP3, MEF2A, UQCRC2, MYO5A, PRKD3, RGL1, DOCK9, KLF2, RPL35, ADGRV1, SERPINB6, TEX9, MYO1C, WNK1, FNBP1, SLC3A1, LNPEP, GRB14, ANK3, ZNF44, SWAP70, ECHDC2, NLK, STIM2, CALCR, TMEM117, MITF, SORBS2, DNM2, INPP4B, KSR1, PLEKHA7, DEFB1, STOM, PEAK1, IRAK3, SIM2, ITGA8, RASAL2, TMPRSS2, CLDN10, SON, YBX3, CHN1, MAGI2, NRK, ST6GALNAC3, IMPA2, NR4A1, ZNF493, CLIC4, MERTK, FHIT, ZNF618, ZNF385B, SGMS1, FSTL4, ACOT11, KCNK5, GP2, CMYA5, MAML2, KAT6A, ZFP36, FTH1, GULP1, EPAS1, FREM1, ANKRD44, ACSM2B, EMCN, MT-ND6, PLCB4, KAT6B, NAV1, CHIC2, SCIN, FMNL2, STK33, EPB41L2, HIBADH, BCKDHB, CYS1, ZNF385D, MYO10, PIK3C2A, ANKH, COL4A1, FCHSD2, GRHL2, CD59, TRPM6, HMCN1, PRSS23, CDKL1, CYFIP2, RESF1, ELK3, MAML3, XKR6, SLC38A11, LRP1B, PLCL1, PTBP2, GLDC, SMYD3, ARHGAP24, ZFPM2, RGS12, PIK3R1, SLC8A1, EVA1C, ACSS3, SYTL2, GPRIN3, STK39, MCC, KLHL2, NUDT4, PLEKHH2, IFT88, NHSL1, PREX2, FGD6, LIMS2, MAP4K3, MBNL1, ERRFI1, TRAPPC9, FGF14, NDUFS4, SH2D3C, RFX3, SNX10, PTH1R, PCED1B, ABCC5, PRKAG2, HPCAL1, GFOD1, TRIM56, MYCBP2, RBFOX1, ADAMTS16, WWC1, SNTB2, TET2, CCND3, TRMT11, ACSL4, ARID5B, PDE4DIP, GCNT2, KMT2E, TNS2, EIF2AK2, NAV3, PPARA, GLIS3, PARD3, STXBP4, CDH1, ENTPD1, DNASE1, DTNB, BRINP3, DOCK4, HSD11B2, GOLGA4, COX10, WDFY2, ABCA5, DSCAML1, SLK, SLC25A33, MYH10, ACER3, PPM1D, NPDC1, SH3D19, FGD4, KDR, EXPH5, ITGB8, ZNF827, NELL1, TEK, PLEKHA5, ABI3BP, DCDC1, MACC1, KIF12, PRKCE, CHST11, MED13L, MCCC1, PIK3R3, VEPH1, STX18, EGFL7, B4GALT1, HSP90AB1, HPN, AGAP1, IGFBP5, ETS1, ADGRL2, CCDC57, RNF115, MACF1, CTSD, MALRD1, COL6A1, MYO1B, RPL36, SLC38A1, TRABD2B, CSRNP3, PDE2A, ADAMTS6, TFB1M, EXOC6, RHOB, CASZ1, TMTC2, CPEB4, RBBP8, SNX24, GMDS, GSK3B, CAMK1D, OGDHL, RIC3, DGKE, RNF213, MAPK8, NHERF2, RALGAPA2, TACC1, ATP6V1A, EPB41L3, RPL13, BCL7A, SMARCA2, CPM, RRAGD, GOLGB1, SEMA6A, FOS, SUGCT, RAPGEF2, TTC3, RPL13A, KITLG, HIF3A, PTPRM, CHKA, CYYR1, BLNK, ANKRD11, AKAP1, COL4A2, TRHDE, ETNK1, GNB1, TOX3, TCAIM, PLSCR1, UXS1, SGPP2, TRIM2, A2M, LHFPL6, CYP3A5, ROBO4, AGBL4, ENG, CAST, FOXP2, EPS15, NEDD4L, RBMS3, SRGAP2, ITGB1, EPB41L5, RNF144B, NRP1, CLDN16, CREB3L2, FRK, FCHO2, RAC1, NUMB, TGFBR3, MYEF2, TRMT9B, CTTNBP2NL, CKB, SLC20A2, THSD7A, ADGRB3, LIFR, NOS1AP, SOX5, SLC5A3, PRELID2, PCDH9, FAM110B, MAP2, WLS, RPS6KA2, TMTC1, MGLL, AKT3, PLEKHG1, RANBP17, RHOBTB3, KSR2, ACSM2A, KCNQ1, SPTBN1, CADPS2, WARS1, FGF13, SPAG16, FXYD2, NFKBIA, PTGER3, PLXDC2, HIVEP3, CYP7B1, EFNB2, TOM1L2, ESRRB, UACA, ARHGAP26, TENM4, RAP1GAP2, MID1, GPX3, TOM1L1, LPIN1, ACSS1, TPK1, RSU1, SFMBT2, ATP2B4, MAP4K4, SOX13, MT-CO1, TMEM72, PSAP, SEMA3C, CDC42BPB, CAVIN2, PDLIM1, ARHGEF38, ROCK1, SLC38A2, SBF2, LLGL2, HSP90AA1, HPRT1, ZNRF3, ITGA2, PRKAA2, MYO9A, UTRN, PCSK5, SKIL, IKBKB, LRRFIP1, LEKR1, PAPLN, RALGPS1, ACSL3, GPC5, MOB3B, NR6A1, FAM107B, LAMB1, ANK2, ARHGAP29, EML1, BICC1, MDFIC, SNRK, CTDSPL, CYFIP1, MAL, KANK1, CPNE8, MSR1, AR, SULT1C2, TBL1XR1, SLC60A1, RGL3, NOS1, MAP4K5, IL4R, GRAMD1B, CDC42, PPARGC1A, FAM111A, FBXO17, EPM2A, FARP1, PARP14, CADM1, CEP85L, RAPGEF1, RNLS, RBM25, PHACTR1, ERBB4, NCK1, ENOSF1, DOCK6, RPL21, MAPK1, PLSCR4, BTBD9, COBL, PPP1R9A, SEMA5A, MYO5B, HEG1, VDR, CDC42BPA, MAP3K21, MTSS1, MYO15B, GOT1, IQCH, FBXL2, CNTNAP3B, PDXK, MRPS6, KLHL32, AHCYL1, CRYL1, CMTM8, RCAN2, CLCN5, ABLIM1, LAMA1, SPTAN1, NT5DC1
